Paper: PMC11519602 (part 2 of 2)
Source: Rummagene, which extracts columns of genes from supplementary tables. Genes are given as human symbols even where the study used another organism, and not in the table's order.

Column: 41418_2024_1333_MOESM3_ESM.pdf-70-CBX4
Genes (37): C4B, MAPKAPK3, PUS1, CDK5RAP1, STAT3, TOMM22, TPX2, GFM1, MYO15B, FASTKD4, TARDBP, DDB1, TOR2A, RRM2, HERPUD1, LIG1, RTTN, KIAA1755, NUP205, TCF3, C5, ATP5F1D, PTGER4, ATAD1, DDX46, TMEM178A, LEO1, NUP214, DOT1L, GLIPR1, HNRNPUL2, CTTNBP2NL, DPYSL4, MSH2, HIC1, NAGLU, OAT

Column: 41418_2024_1333_MOESM3_ESM.pdf-71-FANCM
Genes (38): G6PD, RAD51AP1, KIF18A, SERINC3, SETD7, FTO, LRP11, EEF2KMT, PLEKHO1, NFAT5, MTBP, KCTD16, SLC35F5, NAA20, FBLIM1, RBM5, PIK3R4, PHF20, PHF21A, ADCY7, GNL3, SETD6, ST8SIA4, SERINC5, CAMKK1, RBM10, CCDC77, GNL1, GLRX3, SARM1, PARP6, MNMIP1, NUP133, HNRNPD, USP46, VOPP1, TWIST2, TSPAN31

Column: 41418_2024_1333_MOESM3_ESM.pdf-72-VASN
Genes (40): TBL3, ATP2A3, FXYD5, SLC30A7, SPRY4, NDRG4, GNPTG, BTN3A2, NPHP3, PHLDB2, NEU1, IARS2, PAK4, CNDP2, GIT2, LZTS2, TOMM70, MRPL15, TTI1, OSTM1, MCAM, HSD17B2, GTF2IRD2, SKA2, ERP29, NDUFB10, MAN1C1, ATP6AP1, LY6G5B, RCN1, ERVMER34-1, SMAP2, GLT8D1, DNMBP, DDX47, RARS1, PRRT3, NCAPG, XYLT2, DMXL2

Column: 41418_2024_1333_MOESM3_ESM.pdf-73-MAPK10
Genes (37): BCKDK, TBC1D31, LAMB3, PSMG1, TSC22D3, SMCHD1, ZC3H15, SLC67A1, POLD1, POMGNT1, CHTF8, ARHGAP11B, RGPD5, UTP25, LRBA, SF3B4, RNF26, DPYD, LTBR, SPRED3, ADGRA2, CTU2, CBFA2T2, TIE1, DDX1, RAMP1, TBL1XR1, PGD, TM6SF1, REV3L, PSMA2, AP1M1, CDC123, PGAM5, EME2, POLD3, PHB2

Column: 41418_2024_1333_MOESM3_ESM.pdf-74-MYH10
Genes (38): D2HGDH, SH2D4A, SLC16A1, ALDH1A3, NFE2L1, GDF5, PI4KA, FBXO32, ADIPOR1, EML3, ARHGEF2, PRKACA, NKTR, PSMD14, TTC38, SNCAIP, EBPL, C1GALT1C1, MDH1, NRK, TBC1D1, TAGLN2, VASH2, POLR2F, RAB10, ENPP2, ZNF584, TRIM25, PIK3CB, SUPT5H, ANKRD18B, CLU, EMD, ADGRG6, SLC36A4, UBE2J2, ZBED1, TMEM11

Column: 41418_2024_1333_MOESM3_ESM.pdf-75-ILF3
Genes (38): MAP7D3, USP9X, ARPP19, FBXL22, MAN1B1, CCDC3, CRISPLD1, ZC3H13, PAG1, XPC, GCAT, MRPS12, RASGRP3, SEL1L, SF3A1, ADAM17, SSBP1, STAMBPL1, TCERG1, KXD1, CHML, FEM1A, MOK, SATB1, VPS37B, DCAF15, SRPX, NADK, TRIM52, CC2D2A, PFDN2, PCM1, ZMYM2, BLCAP, ALAD, REXO1, UTP4, ITSN1

Column: 41418_2024_1333_MOESM3_ESM.pdf-76-GLYR1
Genes (41): RPUSD1, ARHGEF40, THAP4, DDX10, PDGFA, PPL, UTP3, SNRPF, SDC4, DDX6, KDM3B, SERPINE2, AOC3, FIRRM, RRM2B, ENO3, TBC1D20, SPTBN5, METTL3, DNAJB11, STOML2, NONO, XXYLT1, KIFC3, OPLAH, STK38, FLII, HNRNPR, ZNF493, MAFF, FZD7, QRICH2, ZNF300, SEL1L3, SOCS5, SF3B3, ATP8B2, SPON1, CCDC124, GSTM2, SRA1

Column: 41418_2024_1333_MOESM3_ESM.pdf-77-EIF3D
Genes (40): H2AX, SDHA, DFFA, GAS2L1, APBB3, LTAP1, SEMA6D, USP14, MAPK1, ZDHHC5, PRDM1, SCHIP1, TM9SF2, CDC7, TMEM26, SERPINA3, FAM47E-STBD1, ETV6, RASL12, DZIP1L, KPNA1, ISG20L2, EPS8L2, LENG8, ULK1, TP53I11, MATR3, GRHPR, FUBP1, URB2, RHOBTB2, ELOVL5, MATN2, ENG, NFRKB, PLA2G6, SMC2, CEBPG, KIAA0319L, RBMS2

Column: 41418_2024_1333_MOESM3_ESM.pdf-78-VEPH1
Genes (41): TMEM67, TMEM179B, CRMP1, MLPH, ZBTB7B, APOL2, ANKRD11, CNTNAP3, SORBS3, POLR1C, TBC1D14, SF3B5, CBX6, CD320, RCC1, YLPM1, TMEM87B, GOLM2, KDM5B, PSMD4, SNRPB, SYDE2, SACK1G, RELN, CAMKK2, PPM1G, ARHGAP5, TCAF1, NCAPG2, IER2, EMC7, SERTAD4, TWNK, GTF2F2, NOP14, E2F2, LEPROTL1, ILF2, STMN3, EIF3K, HNRNPA0

Column: 41418_2024_1333_MOESM3_ESM.pdf-79-OLA1
Genes (40): SLC38A9, PPP4R3A, WIPI2, ZMYND8, EFNA5, HELLS, HERC4, ECT2, PABIR2, CLCC1, ORMDL1, WDR45, DCTN1, TGFB3, DDHD1, ETS1, DES, UNKL, SECTM1, PIK3R2, SLFN11, ARL6IP6, TOLLIP, SF3B2, RECQL4, CKAP2L, BAZ2B, CUL3, CEP295, PARN, SPCS3, INSC, ZNF558, ERLEC1, ATG9A, FADS3, ARMCX4, ECHS1, WDHD1, RNF20

Column: 41418_2024_1333_MOESM3_ESM.pdf-80-PUDP
Genes (40): SPRY2, THOC1, SDC1, ID2, COX8A, PLXNB2, PIP5K1C, NBEAL1, CLTC, PUS7, ARPC4-TTLL3, AP1S2, PCDHGB1, SURF6, COX7C, WDR35, MAK16, XKR5, TRIM62, NDUFS5, MPP3, NIPAL3, ZNF577, PAMR1, HAUS3, CST3, SPC24, NUDCD1, LTBP3, CDC25C, SNRPD2, DENND2B, MCM5, SLC35F6, GEN1, ZNF331, TNFRSF10B, TCEA2, UBR5, FANCL

Column: 41418_2024_1333_MOESM3_ESM.pdf-81-PTN
Genes (41): GOLM1, SEMA3F, DCTN2, TUBGCP2, TMPO, CREB3, P3H4, AURKB, CXXC1, PRRC2C, ARHGAP20, STAU1, EME1, LTB4R, AGPAT2, TMEM109, EPHX1, TRRAP, KDM4A, NUDT4, CRLF1, TARBP1, ENOPH1, MYBBP1A, CREBRF, KCNN2, ST6GAL2, PSMF1, CKAP2, ALPK1, XPR1, TES, HOMER3, CPNE2, ICOSLG, KIFC1, FAM120A, C1QTNF7, MBD3, CISD3, NFKBIA

Column: 41418_2024_1333_MOESM3_ESM.pdf-82-AKIRIN2
Genes (37): ATP5MC1, BBC3, KPNA6, ABLIM3, NSMCE4A, ARHGEF39, SSNA1, MAP3K7CL, NSUN5, GTF2I, LEFTY1, TTC7B, NUP62, CDK16, DNASE2, HNRNPA2B1, SLC52A2, MACO1, MPDU1, PLOD1, MRPL37, PITPNM2, ARID1A, PRDX3, QARS1, CPEB4, KRTCAP2, SMAD3, TRMT112, DCXR, RPF2, STIMATE, TSPAN9, ZNF10, VSIG10, ZBTB21, GRWD1

Column: 41418_2024_1333_MOESM3_ESM.pdf-83-B3GALNT2
Genes (42): HYOU1, PARP4, CHAF1A, SGTA, THRA, HDAC2, RUNX1T1, INTU, GADD45GIP1, CERCAM, HNRNPF, RBL1, ASPN, RBM42, MCM4, ANTXR2, SLC26A2, TOMM40, LETM1, CCDC18, COX5A, HIPK3, NELFB, THAP12, MT-ND6, EMC8, MUS81, RPS7, PGM2, NCOA3, CDK2, RPS13, ADAMTS19, TTLL3, ATXN1, KIF17, MRE11, VTA1, ZFYVE16, DPP9, XPNPEP2, TSPYL2

Column: 41418_2024_1333_MOESM3_ESM.pdf-84-ATP6V0B
Genes (39): GBGT1, CNTRL, DEK, SLC39A9, ELK3, ITGB3, CCN4, SPAG5, CHFR, RRP15, AVL9, SOX4, PHB1, HAX1, RANBP1, EFTUD2, PPP1R7, TUFM, RBM8A, WDR82, SRP72, KNTC1, COX6B1, APOBEC3C, SNRNP200, SCUBE1, NT5DC3, EIF3C, CCNI, CEP152, GYPC, USP44, MMP1, NINL, MGP, FKBP5, TM9SF3, FTSJ3, BRMS1

Column: 41418_2024_1333_MOESM3_ESM.pdf-85-DUSP6
Genes (41): DIO2, TLE5, GPHRA, ZNF519, POLR3G, DOHH, RDH10, SPATA18, ZNF160, RBM15B, KIF4A, C1QTNF1, IGFBP2, MAP4, CAPG, PSMB6, APEX1, IGF2R, MYBL1, GRK6, WDR41, SRPK1, SKP1, NPR2, UBAP2L, USP54, LDOC1, DRAM2, ROR1, LOXL3, GCSH, NUF2, POLR3C, PYCR3, RUVBL2, TAF1D, HLA-C, MAFK, EPB41L3, CCL11, CLCF1

Column: 41418_2024_1333_MOESM3_ESM.pdf-86-KIAA1109
Genes (39): NPRL3, EIF4E, CHEK2, MRPS15, RBM12, SAMD4A, BTBD2, TRIM55, CERS4, LSM4, CCNF, EIF2S1, ZFTRAF1, EIF3M, DNAJC2, CAPRIN1, PGBD5, BLTP3A, CD4, EHD2, SLX9, SSB, EID1, NDFIP1, SEC31B, FOXP1, CCDC150, ARRDC4, TAMALIN, HYI, UQCRH, SGSM2, MRPS35, SNRPC, DDX11, ANPEP, TMED2, COPS3, PKMYT1

Column: 41418_2024_1333_MOESM3_ESM.pdf-87-DDX19A
Genes (40): GYG1, PPP4C, FAS, SSRP1, KCTD12, THSD1, ANKRD28, PSMA5, GAMT, PRMT2, ARID3A, TICAM1, CCDC85C, MED1, PHPT1, RBBP4, URB1, CPQ, WWC1, PSMC3, DCTD, SMOX, GTF2IRD2B, PRG4, SRSF6, RRM1, HNRNPK, SYNPO, HSD17B4, ERMP1, ZNF318, ZNF574, MAP4K5, SRP68, DAZAP1, JMY, PNO1, NIP7, CAMK2N1, LMBRD1

Column: 41418_2024_1333_MOESM3_ESM.pdf-88-CD59
Genes (40): ATIC, LTV1, AP2S1, FANCG, NIPSNAP1, NUP107, CAPZA1, MFSD1, GPR108, CLCN7, NEDD8, CDC42SE2, SPRED2, GBA1, CCDC40, PAK1, ANKRD34A, DYNC2H1, SEH1L, GCLC, SLC37A4, CSRP1, SOX9, MSRB3, ARHGEF1, CMTR1, TNNT2, IFT122, PSRC1, SPPL2A, MT1E, UBQLN2, MORC4, RNF150, SPG7, HMOX1, COL27A1, HSPA13, ING4, SPATA20

Column: 41418_2024_1333_MOESM3_ESM.pdf-89-BCCIP
Genes (39): RPL22, SETD1B, ACACB, OSBPL10, TTK, PPFIA4, MEA1, PPP1R8, NUDC, TRPC6, RUSF1, SNX3, FGD6, USP10, NLGN2, ADAMTS10, NEURL1B, WDR3, UNC13B, DEPDC1, ZNF526, BYSL, SCARA3, FBLN2, JADE2, FARSB, GDF15, SUPT7L, TRIM14, OLR1, PRKAR2A, APLP1, NDUFAF3, H1-0, GUSB, HS3ST3B1, ID1, SUMF2, NRBF2

Column: 41418_2024_1333_MOESM3_ESM.pdf-90-PDXDC1
Genes (39): TOR3A, MRPL4, GOLT1B, OLFM2, KAT2A, RPS15A, ATP6V1G1, ZNF518A, REXO4, TRIP6, OCIAD1, CHST3, RGS17, EPPK1, SQOR, AMOTL1, MIS18BP1, UBE2L3, FAM199X, MFSD12, PRC1, MRPL20, IFT140, CHTF18, RRP1B, NUTF2, SLIT2, TMEM131, NOB1, ZNF468, EIF3L, RCC1L, DZIP3, ATAT1, SLC16A2, EFHD2, FAAP100, SLC44A2, ELAVL1

Column: 41418_2024_1333_MOESM3_ESM.pdf-91-STX12
Genes (42): BMF, CCS, ASCC2, FANCA, MCM3, MAP2K1, INKA2, NRP1, RALBP1, SPAG9, SOCS6, PLCH2, NPIPA8, CSAD, POP1, CDK1, GRPEL1, NDUFS6, POGK, SRP9, RPL9, ADAM9, SYNCRIP, TIGAR, N4BP2L2, BUB1B, SPOCK1, LUC7L, HSBP1, FANCD2, CSNK1G1, PNPLA7, PLK1, POLI, SSBP4, UBA2, TSR1, AK5, AK4, EIF5B, ABCF1, SNX17

Column: 41418_2024_1333_MOESM3_ESM.pdf-92-TRAPPC1
Genes (41): PSMB5, ANKRD33B, IRF3, DNAJC8, PCDHGA10, CAP2, TSKU, GPAT4, GDF6, RHBDF1, SGO2, RANGAP1, UTP18, BMPR2, COPRS, GSK3A, LIMK2, LANCL1, DNAJC11, NTMT1, CHAMP1, PTCH2, MAGED4B, CPE, AMZ1, NIFK, GOT1, MMP24OS, CSNK1A1, WARS1, MFAP2, TMX4, ST6GAL1, ABR, ITGB5, EIF2B3, KCTD5, CACYBP, XPOT, POLE3, PFKL

Column: 41418_2024_1333_MOESM3_ESM.pdf-93-TRHDE
Genes (41): HMOX2, TXNRD1, TMEM39A, ATP1A1, IFRD2, CACHD1, RBM3, CS, FAM20C, PLXDC1, WLS, ZFP36L2, SENP3, HAUS5, PWP1, MARCKSL1, ARHGAP18, PPIC, INCENP, CEP95, FBXO42, CYFIP1, ANKZF1, IKBIP, PSMC2, TSR3, UGDH, KPNA3, CCND3, ERF, IMPDH2, DBF4B, KDM4B, GPM6B, TRAF4, TIMM13, GNPNAT1, RITA1, ADH5, PRMT1, ADGRE5

Column: 41418_2024_1333_MOESM3_ESM.pdf-94-VEGFA
Genes (41): PDIA5, NRM, XRCC6, PPP2R3A, NAA50, GABARAPL1, DHX37, NEK6, NOTCH3, EPHB3, MRPS24, CARM1, ALG5, MXRA5, TRIO, GOLGA3, HLTF, HNRNPUL1, AHNAK, CH25H, ZMIZ1, PGRMC2, LRCH4, PGPEP1, SEPTIN8, UCHL1, RTF2, PFDN1, NFIC, CCDC80, GOLGA6L4, CTXN1, RHOU, PGM1, ITPR1, UGGT2, CEP57, RPS20, UPF1, IDUA, ARLN

Column: 41418_2024_1333_MOESM3_ESM.pdf-95-CD81
Genes (39): DUSP7, ATOH8, TUSC3, PRPF19, INAFM2, MGAT5B, SARAF, ZDHHC8, KIF14, SLC31A1, DDX54, SPTLC2, RRP7A, SYTL5, TSPAN2, VASH1, HNRNPA1, LRRC8C, CHKB, ACOX3, TTLL12, GLB1, TIMELESS, RNPS1, SPNS1, URI1, WDR62, RHOG, WIZ, NOMO3, UCN2, KLHDC10, SIAE, STMN1, MTMR1, TMTC2, SSH1, DEGS1, ABCE1

Column: 41418_2024_1333_MOESM3_ESM.pdf-96-ALG2
Genes (41): ZGRF1, PHC1, HMMR, CFAP44, LGMN, ASAP3, BMAL2, NFIX, VPS9D1, SIPA1, MARK3, C2CD3, PTGFRN, FKTN, GALNT5, EHMT2, THOP1, MAGED1, RABL6, USP19, PRRC2A, LDB1, RTL10, SLC38A7, CRYBG1, TRIR, ZCCHC24, TOMM5, GABRA5, MAMDC4, NPIPA1, PTPRG, COLGALT2, SYNJ2, ATF3, EGFR, ITFG1, H2AZ1, PLXNC1, RBM14, LPAR6

Column: 41418_2024_1333_MOESM3_ESM.pdf-97-EIF4B
Genes (41): SSR1, MLLT6, HSPE1, COPS6, MRPS34, SLC25A22, APOL6, IMP4, ENSA, HOXA5, MINDY2, LRIG1, CDH11, VANGL2, PDCD11, ST6GALNAC3, VTI1B, LIFR, GTPBP2, AAK1, SSU72, RHOQ, LRP5, P4HB, WDR77, CYTH2, MATCAP1, U2AF2, GBE1, YIPF4, UBE2I, ITGAV, OGDH, CNIH1, CD55, FBL, TECR, POLR1A, ROBO2, ATM, VAT1L

Column: 41418_2024_1333_MOESM3_ESM.pdf-98-ATP5MC2
Genes (40): CTSS, UBA1, COA4, HSD17B7, WDR43, GLO1, CLTCL1, NLRP1, PCDH10, INA, PAK2, ARCN1, HSPH1, GTF3C4, PSEN1, HIGD1A, KIF15, FAT1, NOX4, KANK1, BRD3, CANX, FARSA, CD2AP, SNX30, GPR63, NALF1, NPEPL1, ADAMTS7, EIF3H, RIPOR2, ALDH3A2, GALT, GFPT1, CAPN1, ABHD12, RNF145, RUVBL1, PCDHGB7, SLC9A9

Column: 41418_2024_1333_MOESM3_ESM.pdf-99-SLC7A14
Genes (41): ABCD4, VPS4A, RPL28, POLR1G, DNAJC10, SCAMP1, GDNF, ATP5PB, TOMM34, MDH2, MICAL3, DST, ELF4, RABEP1, IFNGR1, TMEM59L, CEP192, TMED9, DSP, STK17B, PLCB4, MLXIP, ESYT1, DYNLRB1, JCAD, DLGAP5, RNF13, KLF16, LMNB2, MTCH2, NUPR1, DCAF13, RPL39, STC2, MN1, ANXA6, NDC80, PNRC1, UBB, SRSF11, FAM219A

Column: 41418_2024_1333_MOESM3_ESM.pdf-100-SNRPN
Genes (41): KLF12, GSTP1, CDK7, TENT5A, SCAF1, RPL37, F2RL1, MYPN, DOCK6, TSC22D1, UTRN, CRABP2, CNTNAP1, TRMT61A, CCBE1, KNL1, CLSTN1, SPTLC3, AVEN, CLGN, SIRAL2, KIF26B, NUCKS1, TFDP1, GFOD1, IARS1, KIF20B, APC2, TRIM28, SLC25A36, SLC25A39, SLC35B2, JADE1, HSPA4, HDGF, PRNP, RAVER1, TFE3, MST1, CEP170, NFE2L2

Column: 41418_2024_1333_MOESM3_ESM.pdf-101-RPS28
Genes (40): ICMT, OS9, HMGB1, TRNP1, POLR2L, MYO1B, AP3D1, EDEM2, GTPBP4, FABP5, SORT1, CAMK2D, MIA3, ROBO1, CELSR3, SLC35A5, RPL27, ATAD2, RRP9, QPRT, SUN2, MANSC1, TCEA1, LAYN, ATXN10, ERBIN, UBA7, NOP2, ZFP91, RHOJ, UCK2, VCAN, PRKDC, ZFHX4, ELOVL1, PPP1R13L, ACAN, GSDMD, ABCC5, SLC25A37

Column: 41418_2024_1333_MOESM3_ESM.pdf-102-KRT8
Genes (42): FANCI, C8orf58, MRC2, GREM1, FNDC3B, TMT1A, ACAD11, PUF60, RNF103, CNBP, UBE2V1, PLXNB1, KCNH1, PON2, COA7, GAB2, HIPK2, KLHL24, SLC2A3, NOL7, BEX3, TAOK3, CAVIN3, GPATCH4, POLH, PLCB3, MXD3, ZNF146, MRPL3, PRSS12, DMWD, TGFB1, CRKL, PDK1, CDK17, ST3GAL1, DCBLD1, HMGB2, CPEB2, HJURP, ENPP1, GNA12

Column: 41418_2024_1333_MOESM3_ESM.pdf-103-SERPING1
Genes (42): KCNH2, DCLK2, FDXR, MATR3, CSK, ARL6IP5, ARSJ, TOMM6, UQCRFS1, NR2C1, LRRC32, AOPEP, HNRNPC, SCARF2, SCAMP4, PASK, RPS6KA4, PTPN13, PRR13, NSUN2, ANO10, SNTB1, PANX1, PIF1, PLXDC2, MT2A, ZNHIT6, LITAF, CREB5, DNAJA1, ADCY6, POLR3H, ADSL, ACOT7, IGFBP7, TACC3, C6orf89, STK10, CALM1, BACH1, PTPN11, PMAIP1

Column: 41418_2024_1333_MOESM3_ESM.pdf-104-ARHGAP17
Genes (42): MYO9B, SLC7A5, STK38L, ZNF862, PUM3, RPL7L1, DTX3, ABCC3, SLC6A8, IFT172, ANKRD1, DGKZ, CHCHD2, TNPO1, TRPV2, SCUBE3, RAB5C, PACSIN2, NLN, IER5, PSMB2, SCRN2, TPGS2, HNRNPM, CNIH3, AFF4, EIF1AX, LCNL1, CDK5RAP2, MXRA8, ABHD16A, MCM7, MID1, HMCN1, CACNA2D1, PRPF8, EXTL2, ZBTB2, CIT, EIF3E, RPL23, RCN3

Column: 41418_2024_1333_MOESM3_ESM.pdf-105-KCNK2
Genes (42): GNAI2, OLFML3, BCAP31, RBCK1, KIF5B, KIAA1549L, PRRG1, NDRG1, TMEM94, PGAP1, DOP1B, FOXRED2, LBR, TMEM176A, NOLC1, UNC5B, NOP16, MVP, VARS1, FBN1, ZNF224, MAP2K3, CREB3L1, SCD5, FRMD5, GTF3A, SRPX2, CASK, TMEM176B, DOCK5, LPP, GCNT4, SUMO3, RPL36A, AKT1, PLEKHH2, ATP5F1A, KIRREL3, RSL1D1, PPP1R12A, PROS1, SLC43A3

Column: 41418_2024_1333_MOESM3_ESM.pdf-106-ARSA
Genes (40): GALC, PTGS2, RPL36, CHD4, C1QBP, TRO, CARD10, PPARD, METRNL, ERAP1, HYAL2, DENND3, AP5Z1, UNC5C, PALM2AKAP2, TCF12, SNU13, PEBP1, ADAMTSL4, SLC6A9, XPO6, ARHGEF12, LRP4, ALPK2, ARMC6, RAI14, GPSM1, LAMP2, TGFB2, KHSRP, GRPR, POFUT1, MRPL12, CD46, AP1B1, CCT4, ENTPD6, SLC35E2B, DYNLL2, PPP1CA

Column: 41418_2024_1333_MOESM3_ESM.pdf-107-NUSAP1
Genes (42): KIAA0930, DDR1, SAMD11, ARMC9, TRIM22, MMP14, RPS9, COL24A1, PDGFRL, TMEM200A, ZNF789, ICAM1, CYFIP2, DKC1, LAMA2, IKBKB, EMP2, RNF122, ETF1, ITGA5, RPS16, SH3BP4, VLDLR, GATAD2A, FOSL2, PPIB, SYNE2, BRIX1, ESPL1, KLHL18, RPL14, STX16, MDC1, NOL6, RAB34, RPL31, SSR4, SLC25A23, NHP2, KIF11, RPS27A, NARS1

Column: 41418_2024_1333_MOESM3_ESM.pdf-108-MAPKAP1
Genes (40): HP1BP3, FLT1, TMEM158, CLUH, STT3B, NCSTN, MSN, LIMS2, COPZ1, MSH5, MAGI1, POLR2E, SEC61A1, CTSO, RPS14, CLN5, MT-ND4L, SEMA4C, BCR, IFT57, KRT7, CLIC1, TAF15, GPC6, USP22, NDC1, MRTO4, ATP5MC3, PSMD3, MEGF8, YIPF3, RFX7, KARS1, DNAJB6, CHLSN, RPL38, ARHGEF17, AGPAT4, DIRAS1, NFKBIZ

Column: 41418_2024_1333_MOESM3_ESM.pdf-109-PTPRB
Genes (42): MSANTD3, SAT1, PPP1CC, AHSA1, NIN, AHCY, RRS1, OSMR, FAP, ATAD3A, HBP1, TBC1D2B, MPP1, SMS, ST13, SRXN1, TPR, CTSZ, GNA11, SAE1, RPL23A, PERP, PARK7, AXL, SYDE1, CYP4V2, AKR1B1, HSPA1A, COPS2, RPL35A, MLLT11, RPL10A, S100A6, GPR107, FAM234A, MZT2B, BMP5, AMD1, PTPRQ, CDC42, COL15A1, GPT2

Column: 41418_2024_1333_MOESM3_ESM.pdf-110-HNRNPH1
Genes (40): TRIB3, PES1, RHOBTB3, CA12, SLC6A15, CCDC85B, ORAI2, ARHGAP6, NID2, TKT, RPL12, APP, PRCP, TGFBI, PSIP1, KPNA4, SGCE, COL1A1, VPS13A, CCNG1, SPTBN1, CERS2, ADAM23, C5orf15, CEP350, UBQLN1, FOXP4, HSPA9, CTSA, RHOB, DUSP1, KIF18B, KDELR2, RNF187, PRICKLE1, PCBP1, CORO6, POLR1E, CEP250, SQSTM1

Column: 41418_2024_1333_MOESM3_ESM.pdf-111-CCDC86
Genes (41): AP2B1, PTGIS, GLIS2, TENM3, PTPRS, LMAN1, KLF7, SCN8A, FOXC2, PTGDS, CREB3L2, PPP2CA, CDC50A, PRKCSH, CKB, SMC4, CADM1, GPX8, PPT1, RPN2, RBMX, ANXA5, BUB1, TUBB4B, INHBA, SLC1A4, DDX5, RPL21, MAPKBP1, FKBP10, GLRX, KDELR1, DLG1, AOX1, ARNT2, MAMDC2, RPL37A, POLDIP2, UBE3C, GOLGA8A, ASS1

Column: 41418_2024_1333_MOESM3_ESM.pdf-112-RRP12
Genes (42): EEF1B2, RBM39, ARPC1B, CCT6A, CAPN15, SUMF1, SPSB1, TXNL4A, IL16, ARHGEF28, SMARCC2, PIP5K1A, GAA, CCT7, RGS2, B3GNT9, C21orf58, METAP2, DNMT1, RPL18, CPD, APBB2, BTG2, PRDX5, NCR3LG1, ITGA2, BCAM, RPL41, ERLIN1, ZNF281, RND3, NME4, DNAJB4, IPO4, FAT4, TSPYL1, KIF2C, FAM111A, CNTN3, IGF2BP2, PSMA7, FKBP8

Column: 41418_2024_1333_MOESM3_ESM.pdf-113-B4GAT1
Genes (41): STAT6, STARD7, PSME4, ZPR1, SOD1, CSTB, LARP1, SLC12A4, PAPSS2, NEO1, SLC2A10, RPS18, ADISSP, RPS11, EIF3J, RPL35, MRAS, LEPROT, SLC38A1, STOX2, MAP7D1, KIF22, RAD21, IL7R, PPIF, PKP4, PALS1, RAB7A, PYGB, POGLUT3, ABLIM1, ADCY3, RPL26, RIC8A, YWHAH, PABPC4, SRSF1, PAICS, PDLIM2, PDE5A, POLE

Column: 41418_2024_1333_MOESM3_ESM.pdf-114-BICD2
Genes (40): TROAP, MMP23B, RAB6A, ABI3BP, PSME3, CENPE, DRAP1, CDK4, JAZF1, RPS26, S1PR2, SLC1A5, TENT5B, COL13A1, NCS1, NHS, HNRNPAB, MOXD1, VCP, COLEC12, RPL24, TJP2, SERINC1, RPL10, DDX17, SELENON, SESN2, NCAPD2, RPS17, SIK2, CALM2, PCBP4, B3GALT2, SEMA5A, SLC25A6, APCDD1L, PLIN3, STK40, PBXIP1, RPS8

Column: 41418_2024_1333_MOESM3_ESM.pdf-115-ZHX3
Genes (40): KRT19, SUMO2, PIK3R3, PIGK, AFAP1, SGSH, TSPAN6, MRGPRF, AZIN1, FOXO3, GSPT1, FKBP11, B4GALT2, TTC14, OBSCN, NRIP1, RPS5, NT5E, RPS3A, IGF1R, SEC63, NUAK2, IRAG1, RPS3, SDK1, ADM, LONP1, ZMAT3, EHD4, SF3B1, RNF213, ASCC3, SEC13, JPT1, PTPRK, RPL29, RPS10, RDH11, PEAR1, CD63

Column: 41418_2024_1333_MOESM3_ESM.pdf-116-BTAF1
Genes (41): MDM2, MYC, RIC1, BDH2, EIF4G1, LAMB2, RPS24, HGSNAT, ANLN, ZEB2, TLN2, C1QTNF6, PA2G4, TM4SF1, GGH, PLK3, UHMK1, GNB2, SLC16A3, PSPH, SIPA1L3, STIP1, LRRC17, HLA-B, GALNT10, EVA1A, BSG, PDAP1, EML5, NFATC4, YWHAB, RPS6, MYOCD, HR, RPL15, COL4A1, ARF6, EPG5, RAC1, RPLP2, EMID1

Column: 41418_2024_1333_MOESM3_ESM.pdf-117-ACTN1
Genes (41): EIF3B, IPO7, GDI2, YWHAQ, MAZ, DYNLL1, KIF20A, ELFN2, TNFRSF10D, GNB1, GOLGA4, PITPNB, EBNA1BP2, AHNAK2, TNFRSF21, HEXA, LGALS9, CCT3, RPL13A, AP2M1, CCNL2, RPL3, CCT2, MATN3, PCSK5, LMCD1, SULF2, RPL30, NASP, PLOD2, RPL5, POLD2, GM2A, CCN3, SEZ6L2, TMBIM6, IPO5, FSTL1, UBE2S, UBA52, NACA

Column: 41418_2024_1333_MOESM3_ESM.pdf-118-S1PR1
Genes (41): PSAT1, DPF3, DPY19L3, PLD3, CLTB, PXDN, GALNT15, COMP, NADSYN1, F3, TNFSF15, SLC18B1, RTN3, RPS23, TNS1, PKDCC, L1CAM, ARHGAP22, PRKCA, RSU1, ATP13A3, PHLDA3, TMED10, PNISR, LIMS1, OSBPL3, NME2, FAF2, HLA-E, PRDX4, PTPN14, SHOC2, EGR2, GYS1, BOP1, EIF2AK4, CCT8, KYNU, SV2A, PHLDA1, NEMP1

Column: 41418_2024_1333_MOESM3_ESM.pdf-119-TMEM47
Genes (41): RPLP1, GPX1, RAB1B, H3-3B, TSPAN12, PPDPF, PSG5, TMEM123, BTF3, LDHB, RPL6, ID3, LPCAT1, TNS3, PTGES3, F2RL2, DYNC1H1, SLC39A1, ASAP1, CYCS, LRP1, MTHFD2, SLC2A6, PDPR, CD302, RPL11, PSMD2, CDCA3, NANS, FKBP4, TIMP2, KPNB1, CTNNAL1, PPRC1, NOTCH1, JUN, EIF4EBP1, TMSB4X, CDK2AP1, RASSF2, KCNG1

Column: 41418_2024_1333_MOESM3_ESM.pdf-120-TUBB2B
Genes (42): IRAK1, FAIM2, CPZ, CSDE1, NYNRIN, DNAH5, RRAS2, GPX4, SGIP1, UBR4, RAB13, ERRFI1, RPL32, FMN1, RPL18A, JPT2, SCRN1, PHLDA2, MACF1, RPL17, CLCN6, CLSTN3, PYCR1, C12orf75, GJA1, IL13RA1, IL1B, NUCB2, MTCH1, CAV1, MET, FMOD, PIGT, PDGFD, SEMA3D, EEF1D, FOSL1, TCP1, ASPM, OAZ1, IDH1, IQGAP3

Column: 41418_2024_1333_MOESM3_ESM.pdf-122-MRFAP1
Genes (42): MTPN, PDLIM7, ATP6AP2, LGALS3BP, LACTB, BRD8, SCAP, PTK7, ABHD5, ZNF106, S100A16, HSP90AB1, DDOST, TMEM59, DPYSL3, EZR, ABCC1, PDGFRB, CEACAM19, YWHAE, PKM, NDST1, MGST1, GNG12, SRSF5, TIMP1, UACA, RBPMS, ALDOC, RPL27A, NACC1, SH2D5, EIF4H, TPCN1, ADGRL3, HS6ST1, FMN2, FAT3, PAWR, RPS15, CLTA, GASK1B

Column: 41418_2024_1333_MOESM3_ESM.pdf-123-SHROOM2
Genes (40): FABP3, TUBA1C, NBL1, NME1, SEMA4D, PDE1C, PAM, TUBB, FBLN5, PCMTD1, HSPD1, LARP6, LAMC1, LRRC59, FRZB, EBP, LYPD1, SLC25A3, PLTP, RHOA, RPS4X, KCTD10, TMEM9, NUCLEOLIN, BNIP3, SVIL, NXN, SC5D, PTMA, ADAMTS9, ENC1, EEF1G, SERPINB7, ERCC2, HSPA5, TNFSF4, GRN, RPL7A, CFH, AGRN

Column: 41418_2024_1333_MOESM3_ESM.pdf-124-ARF1
Genes (42): COL8A1, ARHGAP28, PANK3, RARRES2, MARCHF4, STC1, HDLBP, SYNC, EEF2, YKT6, EIF6, DAPK3, EPN1, CDH2, NF2, HEG1, AKR1C1, TRABD2A, PTPRN, HIF1A, SHISA3, CHAC1, ILK, ELOVL6, DSTN, COL16A1, RACK1, HSPB6, WWC2, HEPH, SLC14A1, CSRP2, PLS3, VSTM4, TTC28, SRM, SZRD1, STEAP3, RUNX1, ACSL3, TPP1, MAT2A

Column: 41418_2024_1333_MOESM3_ESM.pdf-125-S100A11
Genes (42): CCDC14, TNFRSF1B, TUBB3, SORL1, PKD1, HAS2, EIF3F, MPZL1, LMOD1, PCDH7, ARHGAP23, ALDH2, RPL13, MCC, CRTAP, FRMD4A, BASP1, MYO1C, ANXA1, PIEZO2, PRELID1, CALM3, SNED1, ADD3, PLA2G3, CYBA, TBC1D2, PTPRF, GPR176, CDKN2B, MANBA, SERBP1, SOD2, CDC25B, NSG1, MKI67, RIPOR3, ASPH, RPL19, SARS1, GALNT6, LIPG

Column: 41418_2024_1333_MOESM3_ESM.pdf-126-CALCOCO1
Genes (41): F2R, ANKRD10, MAN1A1, COL12A1, EIF4A1, SEMA3B, PCDH18, RFLNB, C1orf198, MGLL, CENPF, GRK5, GNAS, COL6A3, NRG1, MYO1E, TMEM97, FADS1, HAPSTR1, NPM1, PPIA, FERMT2, BPNT2, EDN1, WNK4, ADAMTSL1, ITGB8, RPL7, POLR2A, PRUNE2, PSAP, KREMEN1, RHOC, NSDHL, FST, MT-ND4, LMNA, LOXL4, PDE4B, EIF4G2, GARS1

Column: 41418_2024_1333_MOESM3_ESM.pdf-127-DDX21
Genes (40): EFNB2, RNF24, CDCP1, CCPG1, MT-ATP8, ITM2C, FSTL3, XYLT1, MICA, TGM2, PTCH1, NIBAN2, FKBP9, PXN, NREP, PLPP1, PDLIM5, RPL8, NEDD9, GBP1, ANO1, DCHS1, MVK, COL4A2, HLA-A, LHFPL2, LGALS1, DAB2, SLC39A6, SLC20A2, RPSA, PDE7B, AMOTL2, RPLP0, FSCN1, YWHAG, SCARB2, FLNA, SLITRK6, SERPINF1

Column: 41418_2024_1333_MOESM3_ESM.pdf-128-CHN1
Genes (42): TGFBR3, SLC44A1, DUSP5, STAT2, TPM4, ABCG1, CD82, NUAK1, GLCE, KCNMA1, RUSC2, RPL4, VASP, SEPTIN9, ARHGDIA, CD248, ODC1, ROR2, TRANK1, TWSG1, TPM3, TM7SF2, GK, LAMB1, SQLE, TGOLN2, FGFR1, TNFAIP6, CITED2, ADAM12, IGFBP3, SREBF1, DAP, SCARB1, ACO1, BCAT1, UAP1, P3H2, CNN1, YBX1, YWHAZ, ANKRD13A

Column: 41418_2024_1333_MOESM3_ESM.pdf-129-LAMA5
Genes (42): WNT5B, COTL1, GAPDH, CYTL1, NPTX1, WSB1, ITM2B, ATP2B4, SLC4A4, TUBA1B, ADGRA3, TUFT1, PCSK9, TPM2, ITGA11, POSTN, MMP2, COL1A2, ATP10A, HSP90AA1, PABPC1, GPC1, RPS2, RAD23B, CALU, NRXN3, PPME1, COL11A1, CTSB, PRSS23, ALS2CL, HSPA8, CNN2, EDNRB, ACTB, FGF5, EEF1A1, AMIGO2, BMPER, NRP2, SCN7A, MYL9

Column: 41418_2024_1333_MOESM3_ESM.pdf-130-COL5A2
Genes (42): LPIN1, NOTCH2, NES, COL6A2, TUBB6, TOP2A, WDR1, FN1, CAP1, FIBIN, TXNIP, CAPN2, STARD4, PTX3, TAGLN, SRF, CRISPLD2, OXTR, MT-ND2, CEMIP, BMP4, EMILIN1, EIF5A, LOX, SH3BGRL3, FBLN1, ACTN4, COL6A1, AKAP12, FGF7, PRDX6, KRT18, HMGA1, MGAT5, FLNC, FLNB, CTSC, PSG4, TCF21, PTPRD, CYP51A1, LAPTM4A

Column: 41418_2024_1333_MOESM3_ESM.pdf-131-TUBA1A
Genes (40): PALLD, COL4A5, THBS1, HMGA2, MT-CO2, MEST, CDH6, PFN1, EXT1, VIM, TENM4, ACTG2, RAB3B, MT-ND1, CALD1, MT-ATP6, B2M, CORO1C, FGFR4, TNFRSF19, COLEC10, PEA15, FTL, EDNRA, SERPINE1, CTSK, SCN9A, IDI1, DDAH1, ARL6IP1, PODN, FBN2, TMSB10, MFAP4, C7, CFL1, SEPTIN11, MT-CO3, LUM, MT-ND3

Column: 41418_2024_1333_MOESM3_ESM.pdf-132-SMURF2
Genes (42): CXCL12, MT-CYB, SULF1, JUP, ACTA2, ABCA1, BHLHE40, VCAM1, SLC7A2, CCND1, CAVIN1, SVEP1, ELN, LTBP1, EFEMP1, CORIN, HSPB1, MT-CO1, LAMA4, CDKN1A, ADARB1, SGCD, LTBP2, ACAT2, SCG2, HTRA3, STOM, MT-ND5, ITGA3, SMPDL3A, FDFT1, COL7A1, COL4A6, MICAL2, COL18A1, ACACA, TIMP3, IGFBP4, ACLY, INSIG1, SREBF2, ADAMTS5

Column: 41418_2024_1333_MOESM3_ESM.pdf-133-ACTG1
Genes (42): IL4R, CRIM1, GAS6, LRRC15, LTBP4, C1S, PMP22, LDLR, HMGCR, IL1R1, PTGS1, MSMO1, MVD, SCD, CPA4, ANTXR1, CXCL1, CYP1B1, DCN, CCN1, PLPP3, IL6ST, ATP8B1, FDPS, C1R, HMGCS1, COL14A1, FRMD6, ADAMTS1, TPM1, NID1, SEMA7A, HGF, TNC, SMOC1, TNFRSF11B, DHCR7, COL3A1, FADS2, ANXA2, PVR, ADAM19

Column: 41418_2024_1333_MOESM3_ESM.pdf-134-QSOX1
Genes (10): IGFBP5, ADAMTS8, PLAU, BDKRB2, TRPA1, PDGFRA, PLAT, TFPI2, DHCR24, C3

Column: 41418_2024_1333_MOESM4_ESM.pdf-0-Unnamed_0
Genes (39): CALM1, CCNA2, HIPK3, CALM2, CCND3, FOXM1, CCNE1, LIN9, CCND2, ATR, CDKN2B, IGFBP3, FOXO3, CDKN1A, CDK1, CCND1, E2F1, EIF4EBP1, CCNB2, CHEK2, AKT1, CAPN1, ITPR3, MAP2K3, CCNE2, ITPR2, CCNB1, ITPR1, HIPK2, CDK4, GADD45A, CHEK1, CALM3, CAPN2, ETS1, MAP2K1, CALML6, CDK2, ATM

Column: 41418_2024_1333_MOESM4_ESM.pdf-1-MAP2K6
Genes (34): PPP1CA, VDAC3, MAPKAPK2, MYBL2, PIK3R1, SIRT1, PIK3CD, RAD9A, MAPK1, PIK3CB, MYC, PPP1CC, RBBP4, RB1, NFKB1, VDAC1, PIK3R2, SMAD3, PIK3R3, MDM2, ZFP36L2, MAPK11, SLC25A5, TGFB2, SERPINE1, MRE11, TSC1, RRAS2, SLC25A6, RBL1, TGFB3, NBN, TGFB1, TGFBR2

Column: 41418_2024_1333_MOESM5_ESM.pdf-0-Unnamed_0
Genes (21): POLA2, ZEB2, CDK1, CDC42, CCND3, POLA1, CCN3, VIM, CCND1, AMOTL1, BIRC5, CCND2, CDH2, RHOA, MYC, MCM2, MCM3, ANKRD1, RAC1, ZEB1, LMNB1

Column: 41418_2024_1333_MOESM6_ESM.pdf-0-FRMD6
Genes (5): PDCD4, TCEAL1, IGFBP3, GAPDH, GDF15
